Gene lists read by software from the paper's tables and supplementary files (Rummagene). Names were converted to human gene symbols, whatever the organism studied; row order is not kept.

Genes (44): DLX1 DLX3 HOPX HOXA10 HOXB3 HOXB6 HOXB9 HOXC10 HOXC11 HOXC13 HOXC4 HOXC5 HOXC9 HOXD10 HOXD11 HOXD3 HOXD4 HOXD8 IRX1 IRX4 ISL1 ISL2 LHX6 MEIS1 MEIS2 MEIS3 NKX6-1 ONECUT2 PBX1 PBX3 PBX4 POU2F2 POU4F1 POU6F1 POU6F2 SATB1 SATB2 SHOX2 SIX1 SIX2 TSHZ2 TSHZ3 ZEB1 ZEB2
Column: v1.xml-Table_1-Ensemble_gene_ID

Genes (46): DLX1 DLX3 HOPX HOXA10 HOXB3 HOXB6 HOXB7 HOXB9 HOXC10 HOXC11 HOXC13 HOXC4 HOXC5 HOXC9 HOXD10 HOXD11 HOXD3 HOXD4 HOXD8 IRX1 IRX4 ISL1 ISL2 LHX1 LHX6 MEIS1 MEIS2 MEIS3 NKX6-1 ONECUT2 PBX1 PBX3 PBX4 POU2F2 POU4F1 POU6F1 POU6F2 SATB1 SATB2 SHOX2 SIX1 SIX2 TSHZ2 TSHZ3 ZEB1 ZEB2
Column: v1.xml-Table_1-Genesymbol

Genes (8): HOXB7 HOXC10 HOXC13 HOXD8 IRX1 IRX4 SIX2 TSHZ3
Column: v1.xml-Table_4-Genename

Paper: PMC3880227
